Paper: PMC12880558
Source: Rummagene, which extracts columns of genes from supplementary tables. Genes are given as human symbols even where the study used another organism, and not in the table's order.

Column: v1.xml-TABLE_2-Gene
Genes (10): ARHGAP35, BMP7, CHD7, MED12, NR6A1, PORCN, SOX2, STAG2, TFAP2A, YAP1
